Source: Rummagene, which extracts columns of genes from supplementary tables. Genes are given as human symbols even where the study used another organism, and not in the table's order.

Genes (5): CRAT, CPT1B, CPT1C, CPT2, CPT1A
Column: pone.0128255.s006.docx-0-Gene; pone.0128255.s007.docx-0-gene
Caption: between the two platforms was 100%, while for the intronic variants it was 77% (**S1 Table**)  Variant concordance of CPT1A, CPT1B, CPT1C, CPT2 and CRAT from SNP array and exome sequencing. 1Variant only in individuals with mixed ethnicity. 2Variant with MAF = 1 in Inuit, Asians and Europeans.(DOCX)  Click here for additional data file

Paper: PMC4444093
